Paper: PMC4470263
Gene lists read by software from the paper's tables and supplementary files (Rummagene). Names were converted to human gene symbols, whatever the organism studied; row order is not kept.

Column: fimmu-06-00322.nxml--Autoantigen
Caption: antigens MBP, MOG, and PLP, myelin-associated antigen (MAG), myelin-associated oligodendrocyte basic protein (MOBP), and **2**  Autoantigens in MSMBPMOGPLPMAGMOBPCNPaseS100βTransaldolase
Genes (5): CNP, MAG, MBP, MOBP, MOG
